Gene lists read by software from the paper's tables and supplementary files (Rummagene). Names were converted to human gene symbols, whatever the organism studied; row order is not kept.

Genes (12): HDAC4 HDAC3 SIRT2 SIRT4 HDAC9 SIRT3 EZH2 SIRT6 HDAC6 SIRT7 HDAC2 SIRT1
Column: 41392_2022_Article_1055.nxml--Major_regulator
Caption: occurrence and progression of cardiovascular disease through their influence on cardiovascular pathophysiological pathways (Table **3**)  Regulation of histone modification in cardiovascular diseaseHistone methyltransferase G9aIL-6/SIL-6REZH2SIRT1HDAC3SIRT2SIRT3HDAC6SIRT4SIRT6SIRT7HDAC4HDAC9HDAC1/2HDAC2

Paper: PMC9233709
